Paper: PMC5223305 (part 1 of 2)
Source: Rummagene, which extracts columns of genes from supplementary tables. Genes are given as human symbols even where the study used another organism, and not in the table's order.

Column: 12864_2016_3385_MOESM3_ESM.xlsx-Table_S1-Unnamed_4
Genes (1926): ABAT, ABCA1, ABCA2, ABCC1, ABCC10, ABCC5, ABCD1, ABCD2, ABCE1, ABHD11, ABHD17C, ABHD3, ABHD4, ABL2, ABR, ACAD11, ACER3, ACHE, ACOT11, ACOX3, ACSBG1, ACSF2, ACSL3, ACTB, ACTL6A, ACTN4, ACTR10, ACTR3B, ACTR6, ACTRT3, ACVR1B, ACVR2B, ADAD1, ADAM11, ADAM18, ADAM2, ADAM21, ADAM29, ADAM32, ADAMTS6, ADAMTS7, ADCY9, ADGRE3, ADGRG6, ADGRG7, AFAP1L2, AFF1, AFF2, AFG1L, AGA, AGFG1, AGFG2, AGRN, AHCYL1, AHI1, AHNAK, AIFM1, AIP, AK9, AKAP19, AKAP4, AKIRIN2, AKNAD1, ALDH18A1, ALDH1A3, ALDH7A1, ALS2CL, AMBRA1, AMN1, AMOTL2, ANKAR, ANKFN1, ANKRD10, ANKRD11, ANKRD27, ANKRD37, ANKRD45, ANKZF1, ANO5, ANO6, ANXA6, AOX1, AP1AR, APLF, APLP2, APOA1, APOBEC3F, APOBEC4, APOD, APOE, APP, APPL2, AQP8, AR, ARAF, ARFIP2, ARHGAP10, ARHGAP11B, ARHGAP17, ARHGAP31, ARHGAP32, ARHGAP36, ARHGAP39, ARHGDIA, ARHGDIB, ARHGEF11, ARHGEF40, ARID1A, ARID5B, ARL14EP, ARMCX3, ARMH2, ARMH4, ARPC1B, ARRB1, ART3, ASAP3, ASB17, ASB4, ASPN, ASZ1, ATAD1, ATF7IP2, ATG10, ATG16L1, ATG3, ATL1, ATM, ATP10D, ATP11B, ATP1A1, ATP1A2, ATP1B3, ATP2A3, ATP5MC2, ATP5MK, ATP5PO, ATP6AP1, ATP6V1C1, ATP7B, ATP8B2, ATR, ATXN1, ATXN1L, ATXN3, ATXN7L3B, AXDND1, AXL, B3GAT3, B4GALT4, BACE1, BACE2, BACH1, BAHD1, BAZ1B, BBOF1, BBS10, BBS5, BBS7, BCAM, BCAP29, BCAP31, BCAR1, BCAR3, BCL2L13, BCL9L, BCR, BEND4, BEND6, BICC1, BICRAL, BLTP3B, BLZF1, BMP3, BNC2, BNIP2, BOLL, BRDT, BRPF1, BTBD1, BTBD10, BTBD3, BTF3L4, BTG4, BUD23, BZW1, C10orf67, C11orf65, C12orf56, C12orf60, C14orf39, C18orf54, C18orf63, C19orf18, C1GALT1, C1QTNF1, C1orf115, C1orf141, C1orf185, C1orf52, C21orf140, C21orf91, C2orf69, C2orf76, C3orf38, C3orf52, C5orf34, C5orf58, C6orf163, C6orf52, C7, C8orf88, C9orf40, C9orf57, CA3, CA5B, CA8, CAB39, CAB39L, CABCOCO1, CABS1, CACHD1, CACNA1S, CACYBP, CAD, CAGE1, CALCRL, CALD1, CAMKK2, CAMLG, CAMSAP2, CAMSAP3, CAP2, CAPN1, CAPN5, CAPS2, CAPZA3, CARD10, CARNMT1, CASP2, CATSPERB, CATSPERE, CATSPERT, CAV2, CAVIN1, CBX2, CCDC110, CCDC112, CCDC121, CCDC122, CCDC126, CCDC146, CCDC148, CCDC152, CCDC160, CCDC169, CCDC172, CCDC175, CCDC178, CCDC18, CCDC181, CCDC38, CCDC39, CCDC54, CCDC62, CCDC69, CCDC7, CCDC73, CCDC8, CCDC83, CCDC88A, CCDC88C, CCDC90B, CCDC91, CCNB1IP1, CCNE2, CCPG1, CCT6B, CCT8, CD200, CD28, CD69, CD81, CD99, CDC37L1, CDC40, CDC42BPB, CDC42SE2, CDC50A, CDCA7L, CDH2, CDH8, CDK14, CDK2AP1, CDK5, CDK7, CDKL2, CDKL3, CDKL4, CDKN3, CDON, CDS2, CELSR2, CEMIP, CEMIP2, CENPB, CENPK, CENPL, CENPN, CENPQ, CENPU, CENPW, CEP126, CEP15, CEP44, CEP55, CEP57, CEP57L1, CEP63, CEP70, CEP76, CEP78, CEP83, CERS2, CERS3, CETN3, CFAP300, CFAP43, CFAP47, CFAP68, CFAP69, CFAP95, CFAP96, CFAP97D1, CFB, CFL1, CFL2, CFLAR, CGN, CGRRF1, CHD1L, CHD6, CHD7, CHD8, CHGA, CHMP7, CHPF, CHPT1, CHST9, CIBAR1, CIMIP6, CIP2A, CIRSR, CISD1, CITED1, CITED2, CKS2, CLCA2, CLCA4, CLCN2, CLCN5, CLDN11, CLDND1, CLEC1B, CLGN, CLHC1, CLIP3, CLIP4, CLK4, CLPX, CLSTN1, CLTB, CLUH, CMPK1, CMYA5, CNBD1, CNNM1, CNOT10, CNOT12, CNOT7, CNP, COL18A1, COL4A3, COL4A4, COL6A2, COLGALT2, COMMD3, COMMD8, COPS2, COPS4, COQ10B, COQ8A, CORO2B, COX16, COX20, CPE, CPED1, CPNE5, CPSF2, CPT1A, CREB3, CREBBP, CRIM1, CRISP2, CRISPLD2, CRLS1, CRTAC1, CRTC3, CRYAB, CRYZL1, CSE1L, CSMD3, CSTF3, CT83, CTBP1, CTDSP1, CTDSPL, CTNNA2, CTNND1, CTNS, CTSD, CTSO, CTTN, CUEDC2, CUL5, CUL7, CXorf58, CYB561A3, CYFIP1, CYLC1, CYP1B1, CYP26B1, CYP39A1, CYP51A1, D2HGDH, DAAM2, DAB1, DAB2IP, DAG1, DAPK1, DAW1, DBF4, DCAF13, DCAF17, DCDC1, DCPH1, DCPS, DCTN1, DCUN1D1, DCUN1D4, DCUN1D5, DDAH1, DDI2, DDIAS, DDR1, DDX18, DDX20, DDX39B, DDX4, DDX43, DDX52, DEMA1, DENND2B, DENR, DEPDC1, DEPDC7, DES, DEUP1, DHDH, DHX35, DHX36, DIABLO, DIMT1, DIPK1A, DIS3, DKK3, DLG2, DLG5, DLGAP5, DMC1, DNA2, DNAAF4, DNAAF6, DNAI3, DNAI4, DNAI7, DNAJB4, DNAJB8, DNAJB9, DNAJC10, DNAJC15, DNAJC18, DNAJC2, DNAJC24, DNAJC28, DNAJC5B, DNAL1, DNMBP, DOCK1, DOCK5, DOCK6, DOCK8, DOK6, DPY19L1, DPY19L2, DPY19L4, DPYSL2, DRC8, DRC9, DSP, DST, DTHD1, DTWD1, DTX3L, DVL1, DYDC1, DYNC2H1, DYNC2LI1, DYNLT2, DYSF, DZIP3, EAF2, EAPP, ECHDC3, ECT2, ECT2L, EED, EEF2K, EEIG1, EFCAB10, EFCAB11, EFCAB3, EFCAB7, EFCAB9, EFHC2, EFNA1, EGFLAM, EGFR, EHMT1, EIF1AX, EIF2AK1, EIF2AK3, EIF2S1, EIF3E, EIF4E, ELAPOR2, ELF4, ELOVL4, ELP3, EMB, EMC2, ENC1, ENKUR, EP300, EP400, EPAS1, EPB41, EPB41L2, EPCAM, EPHA7, EPHX1, EPHX2, EPM2AIP1, EPN1, EPS8, EPS8L3, EQTN, ERCC8, ERGIC2, ERI1, ERI2, ERICH2, ERICH3, ERP27, ERP44, ESCO2, ETFBKMT, ETFRF1, ETNK2, ETV3, EVI5, EXD1, EXOC1, EXOC5, EXOSC8, F11R, F2R, F5, FAABTP, FABP4, FADS1, FADS2, FAM107A, FAM114A1, FAM117B, FAM120A, FAM151B, FAM161A, FAM174A, FAM177A1, FAM177B, FAM199X, FAM204A, FAM20C, FAM216A, FAM227B, FAM228A, FAM47E-STBD1, FAM81B, FAM8A1, FANCL, FAR1, FASN, FASTKD1, FASTKD2, FAT1, FATE1, FBLN1, FBRSL1, FBXL13, FBXL19, FBXL5, FBXO10, FBXO33, FBXO4, FBXO43, FBXO9, FBXW2, FCGR1A, FERRY3, FEZ2, FGB, FGD5, FGFR1OP2, FGFR2, FHIP1B, FHOD1, FHOD3, FIGN, FITM2, FKBP15, FKBP9, FLNA, FLOT2, FLT4, FMO5, FMR1NB, FNBP1, FNTA, FOLH1, FOXO1, FOXO3, FOXRED1, FREM2, FRMD4A, FRMPD1, FRMPD2, FRY, FSD1L, FSHR, FSIP1, FSIP2, FUCA2, FXR1, FYB2, FYN, FZD3, G2E3, G6PD, GADD45B, GALM, GALNT14, GALNT18, GALNT2, GALNTL5, GAMT, GAPDH, GAS6, GASK1A, GASK1B, GATA4, GATM, GBA1, GCDH, GCNT3, GDE1, GDI1, GDPD1, GDPGP1, GGCX, GGH, GGPS1, GIGYF1, GIN1, GJA1, GK2, GKAP1, GLB1, GLG1, GLIPR1L1, GLIPR1L2, GLMP, GLRX2, GMCL1, GMFB, GMNN, GNA14, GNAQ, GNB1, GNB2, GNPDA2, GNPNAT1, GOSR1, GPAM, GPC4, GPHN, GPR160, GPR55, GPR87, GPRC5B, GPSM2, GRAMD1A, GRAMD1C, GRAMD2B, GREB1L, GRHPR, GRIA3, GRIK2, GRM7, GRN, GSDME, GSE1, GSTA1, GSTCD, GSTT1, GTF2A2, GTF2B, GTF2H1, GTF3C6, GUCY2C, GUCY2F, H2AC20, H2AZ1, H2BC11, H6PD, HACL2, HAT1, HAUS2, HAUS6, HCFC1, HCFC2, HDAC5, HDAC7, HECTD2, HECW1, HELLS, HELZ, HEPACAM, HFM1, HINT3, HIVEP1, HLCS, HMCN1, HMMR, HNRNPAB, HNRNPLL, HOATZ, HORMAD1, HORMAD2, HP1BP3, HR, HSD17B10, HSDL2, HSF2, HSF5, HSPA14, HSPA1A, HSPA4L, HSPB1, HSPG2, HUS1, HUWE1, HYCC1, IDI1, IFNGR1, IFNGR2, IFT25, IFT74, IFT80, IFT81, IGF1R, IGF2, IGF2BP1, IGF2R, IGSF3, IGSF8, IKBKG, IL13RA2, IL18R1, IL1RAP, IL33, ILDR2, IMMP1L, INHA, INHBA, INO80B, INPP4A, INPP5F, INPPL1, INSL6, INSR, INTS13, INTS6, INTS6L, INTS9, IPO8, IQCB1, IQUB, IRAK1BP1, IRF1, IRF2BP2, IRF2BPL, ITGB3BP, ITGB5, ITIH5, ITM2C, ITPK1, ITPKB, ITPR1, ITPR3, ITPRID2, IZUMO3, JADE2, JAG1, JAK2, JAKMIP1, JAML, JAZF1, JCAD, KANK2, KAT2B, KAT6A, KBTBD3, KCMF1, KCNA4, KCNH2, KCNRG, KCTD13, KDM1B, KDM4A, KDM5C, KDM6B, KDSR, KGD4, KIAA0408, KIAA0825, KIAA1210, KIAA1217, KIDINS220, KIF16B, KIF18A, KIF1C, KIF20B, KIF21A, KIF27, KIF3A, KIFAP3, KLC2, KLF11, KLHDC1, KLHDC2, KLHL24, KLHL41, KMT2C, KMT2D, KMT5A, KNL1, KPNA5, KRT10, KTN1, KYAT1, L3MBTL3, LACC1, LACTB2, LAMA1, LAMA3, LAMB2, LAMC1, LAMC3, LARP1B, LARP7, LCAT, LCOR, LDB1, LDHA, LDHC, LGI1, LGR4, LIAS, LIN9, LIPI, LIPJ, LITAF, LLPH, LMNTD1, LMTK2, LNX1, LPAR1, LPAR3, LRATD1, LRCH1, LRCH4, LRIG3, LRP1, LRP2, LRP2BP, LRRC14, LRRC34, LRRC36, LRRC49, LRRC63, LRRC69, LRRC72, LRRC8D, LRRC9, LRRCC1, LRRD1, LRRFIP1, LRRIQ1, LRRIQ3, LRTM3, LSM5, LSR, LTBP4, LTF, LUZP2, LYPLAL1, LYRM7, LZIC, LZTS2, MACF1, MAD2L1, MAEL, MAGED1, MAGI1, MAGOH, MAGOHB, MANEA, MAP1A, MAP1B, MAP3K1, MAP3K12, MAP3K15, MAP7D2, MAPK13, MAPK15, MAPK6, MAPKAPK2, MAPKAPK3, MARCKSL1, MARK2, MARK4, MAST4, MAVS, MBNL2, MBNL3, MBOAT1, MBOAT2, MBOAT7, MCAM, MCFD2, MCMDC2, MCU, MDH1B, MDH2, MECP2, MED12, MED14, MED25, MED7, MEDAG, MEIG1, MEIOB, MEIOC, MELK, MEMO1, MERTK, METAP1, METAP2, METTL17, MFF, MGARP, MGAT4A, MGAT5, MGRN1, MICAL1, MICAL2, MICAL3, MICU3, MID2, MIER1, MIER3, MIGA2, MINK1, MIS18A, MIS18BP1, MLF1, MMADHC, MND1, MNS1, MOB1B, MOB3B, MOCS1, MORC4, MORN2, MOV10, MPP1, MPZL1, MRAS, MRO, MROH9, MRPL1, MRPL19, MRPL32, MRPL39, MRPL42, MRPL47, MRPS10, MRPS18C, MS4A13, MSANTD2, MSH4, MSMO1, MSS51, MTA2, MTCH1, MTCL1, MTCL2, MTERF2, MTHFD1L, MTPN, MTR, MTREX, MTRF1, MTX2, MVP, MX2, MXRA7, MXRA8, MYEF2, MYH11, MYH9, MYL9, MYNN, MYO10, MYO18A, MYO1C, MYO1D, MYO7A, MYO9B, MYOF, N4BP1, NAA10, NAA38, NAAA, NAB2, NACA2, NAE1, NAGK, NAPEPLD, NAV2, NBN, NCAM2, NCAPG, NCBP1, NCKAP5, NCKAP5L, NCOA3, NCOR2, NCSTN, NDC80, NDFIP2, NDRG1, NDRG2, NDRG4, NDUFB3, NDUFB5, NDUFV2, NECTIN2, NECTIN3, NEDD9, NEIL3, NEO1, NFATC2IP, NFIA, NFIB, NHS, NHSL1, NIBAN1, NISCH, NKAPD1, NKIRAS2, NKX3-1, NLN, NME5, NME7, NME8, NMRK1, NOAZFP, NONO, NOS3, NOTCH2, NPNT, NR1I3, NR2C1, NRG3, NRG4, NRIP3, NRP2, NSA2, NSD1, NSUN7, NT5DC3, NT5E, NTNG1, NTRK2, NUCB1, NUF2, NUP210, NUP35, NUP37, NUP43, NUS1, NXPE3, NYAP1, NYNRIN, OBSL1, OCRL, ODF2L, ODR4, OIP5, ORAI3, ORC3, ORC4, ORC5, ORMDL1, OSBPL11, OSBPL8, OSTM1, OTOA, OTOGL, OXR1, P3H2, P4HA1, P4HA2, PABIR2, PABPC4, PACRGL, PAIP1, PAIP2, PAK1, PAK3, PALLD, PAM, PARPBP, PATJ, PBK, PBX2, PBXIP1, PC, PCCB, PCDHAC2, PCED1B, PCGF2, PCLAF, PCMT1, PCNA, PCNX2, PCSK5, PCSK7, PDCD10, PDCL2, PDE1A, PDE6C, PDGFC, PDGFRA, PDHA2, PDIA3, PDIA5, PDLIM3, PDLIM5, PDPR, PDZD9, PEG10, PEX13, PEX3, PEX5, PFDN1, PFKFB4, PFKL, PFN4, PGD, PGGT1B, PGK1, PGLS, PHACTR2, PHB2, PHF13, PHF8, PHLDB2, PHLDB3, PHLPP2, PHOSPHO2, PHTF1, PI3, PIAS3, PIBF1, PIERCE2, PIEZO1, PIGB, PIGF, PIGK, PIGP, PIGS, PIH1D2, PIK3C2B, PIP, PITRM1, PIWIL1, PJA1, PKD2, PKD2L2, PKN1, PLA2G7, PLAAT1, PLAC9, PLCB3, PLCB4, PLCD1, PLCZ1, PLD2, PLD3, PLEC, PLEKHA2, PLEKHB1, PLEKHG1, PLIN2, PLK2, PLK4, PLPBP, PLPP1, PLTP, PLXNA1, PLXNB2, PLXNC1, PMS2, PNPLA8, POGK, POGZ, POLB, POLK, POLQ, POLR1G, POLR2B, POLR3G, POSTN, POT1, PPARA, PPEF1, PPIL3, PPIL6, PPIP5K1, PPM1A, PPM1K, PPP1CC, PPP1R2, PPP1R36, PPP1R42, PPP2R3C, PPP2R5A, PPP2R5E, PPP4R4, PPRC1, PPWD1, PRDX6, PRICKLE2, PRIM1, PRKAA1, PRKAB1, PRKAG1, PRKAR2A, PRKAR2B, PRKCB, PRMT3, PRPF40A, PRR12, PRR14L, PRRC2B, PRRG3, PRXL2A, PSAP, PSAT1, PSD4, PSEN2, PSIP1, PSMA3, PSMA6, PSMA8, PSMB9, PSMD12, PSMD14, PSME1, PSME3, PSMG1, PSMG4, PTBP1, PTBP2, PTCH1, PTEN, PTGR3, PTN, PTP4A1, PTPN13, PTPN2, PTPN21, PTPRC, PTPRD, PTPRE, PTPRG, PTPRM, PTPRO, PTPRS, PWWP3B, PXN, PYGL, PYROXD2, QDPR, QSOX1, RAB11FIP1, RAB11FIP3, RAB24, RAB28, RAB30, RAB31, RAB5B, RABEPK, RABL3, RAD17, RAD18, RAD21L1, RAD54B, RAD9B, RALGAPA2, RAMAC, RAMP1, RAN, RAP2A, RAPGEF3, RARA, RARRES1, RARRES2, RARS1, RARS2, RBCK1, RBM15B, RBM33, RBM44, RBM46, RBM48, RBMS2, RBMX, RCBTB1, RCHY1, RCSD1, REDIC1, REEP1, RERE, RETREG1, REXO4, RFC1, RFC4, RFK, RFTN2, RGS22, RHOB, RHOBTB3, RHPN2, RIIAD1, RIN3, RIOK2, RIPK2, RIPOR2, RIPOR3, RLIG1, RLIM, RMDN2, RMI1, RND2, RNF125, RNF138, RNF139, RNF157, RNF17, RNF213, RNF214, RNGTT, RNMT, RPAP3, RPE65, RPGR, RPGRIP1, RPL10, RPL18A, RPS12, RPS6KA5, RPTOR, RREB1, RRP12, RTCA, RTKN2, RTL5, RTL9, RTN4, RUBCNL, RWDD2A, RWDD4, RXRB, RXYLT1, S100A11, SAGE1, SAMD8, SANBR, SART3, SASS6, SATB1, SAXO6, SCAMP1, SCARA3, SCCPDH, SCD5, SCFD1, SCN1A, SCN8A, SCOC, SCPEP1, SCRN1, SCRN3, SCUBE2, SCYL2, SDC4, SDK2, SEC11A, SEC22A, SEC61A1, SEC61G, SEL1L2, SELENBP1, SEMA4B, SEMA4C, SEMA4D, SEMA6A, SEMA6C, SEPTIN4, SERINC5, SERP1, SERPINA5, SETBP1, SETD5, SETD6, SETD9, SFMBT2, SFT2D2, SGO2, SH3PXD2B, SH3TC2, SHBG, SHC1, SHC4, SHCBP1, SHCBP1L, SHE, SHKBP1, SHOC1, SHOC2, SIN3A, SIN3B, SIPA1L2, SKA2, SKA3, SKI, SLAIN1, SLC14A1, SLC15A1, SLC16A14, SLC17A1, SLC20A2, SLC22A17, SLC22A23, SLC24A1, SLC25A14, SLC25A31, SLC25A32, SLC25A4, SLC25A40, SLC25A53, SLC25A6, SLC27A1, SLC27A3, SLC29A1, SLC2A12, SLC35A5, SLC35B3, SLC35F5, SLC38A10, SLC38A4, SLC38A6, SLC38A9, SLC3A2, SLC41A1, SLC41A2, SLC41A3, SLC44A2, SLC44A5, SLC4A2, SLC4A5, SLC52A3, SLC68A1, SLC6A8, SLC7A2, SLC7A5, SLC7A8, SLC9A2, SLC9A7, SLC9C1, SLC9C2, SLCO3A1, SLCO4C1, SLCO6A1, SLFN14, SLIRP, SMARCD1, SMARCD3, SMC1B, SMCO2, SMIM30, SMPDL3A, SMPDL3B, SMTN, SNAP23, SND1, SNRNP27, SNRPB2, SNX2, SNX3, SNX33, SNX6, SOBP, SOCS4, SORBS1, SORL1, SPACA1, SPAG1, SPAG16, SPATA16, SPATA17, SPATA22, SPATA4, SPATA45, SPATA6, SPATA9, SPC25, SPCS3, SPDL1, SPDYA, SPESP1, SPG7, SPINK2, SPMIP3, SPO11, SPOCD1, SPOCK2, SPOPL, SPRYD7, SRC, SRCAP, SREBF1, SREK1IP1, SRGAP1, SRGAP2, SRGAP3, SRP54, SRP72, SRR, SRSF12, SRSF9, SSH1, SSMEM1, SSX2IP, ST3GAL4, ST3GAL5, ST7L, ST8SIA4, STAM2, STAR, STARD3, STARD6, STAT1, STAT3, STK10, STK17A, STK17B, STK24, STK3, STK31, STK33, STK38L, STPG2, STPG4, STX3, STX6, STYX, SUGCT, SUGT1, SULF1, SUMF1, SUN2, SUPT6H, SUSD3, SUSD6, SUV39H1, SUV39H2, SVEP1, SVIP, SVOPL, SYCP1, SYCP2, SYCP3, SYNE1, SYNE3, SYPL1, SYTL2, SZT2, TAB1, TAB3, TACC2, TAF1B, TAF4B, TAF6, TAGAP, TANC1, TANC2, TAP1, TAPBP, TATDN1, TBC1D10B, TBC1D15, TBC1D19, TBC1D32, TBC1D4, TBC1D8, TBCCD1, TBCD, TBL1Y, TBPL1, TC2N, TCFL5, TDRD15, TDRD5, TEF, TEFM, TENT4A, TENT4B, TENT5D, TEP1, TERB1, TESMIN, TET2, TEX12, TEX15, TEX26, TEX30, TEX36, TEX47, TEX9, TFAM, TGDS, TGFBR3, TGIF2, THAP6, THNSL1, THOC1, THOC7, THRA, THUMPD3, TIAM1, TIGD7, TIMM9, TIMP3, TIPRL, TJP2, TJP3, TK2, TKT, TLE1, TLN1, TLN2, TM2D1, TMBIM1, TMC6, TMCO2, TMCO5A, TMCO6, TMEFF2, TMEM126B, TMEM132C, TMEM144, TMEM150A, TMEM161B, TMEM217, TMEM225, TMEM26, TMEM267, TMEM38B, TMEM43, TMEM50B, TMEM63A, TMEM70, TMPRSS12, TMTC4, TMX1, TNIK, TNIP1, TNK2, TNNI3, TNNT1, TNRC6A, TNS1, TNS2, TNS3, TNXB, TOMM20L, TOMM70, TOP2A, TOR1AIP1, TOX, TP53, TP53BP2, TPCN1, TPM1, TPM2, TPP1, TPRKB, TPRN, TRAF7, TRAK1, TRAM1, TRANK1, TRAPPC13, TRAPPC6B, TRIM13, TRIM68, TRIO, TRIP10, TRRAP, TSBP1, TSC22D3, TSC22D4, TSGA10, TSPAN19, TSPAN6, TSPAN8, TSPO, TTC29, TTC39B, TTC6, TTC9C, TTK, TTLL12, TTYH1, TUBB, TUBG2, TWF1, TXLNG, TXNDC11, TXNDC16, TXNDC8, TXNDC9, TYK2, TYRO3, UBA2, UBA3, UBA6, UBE2B, UBE2D2, UBE2K, UBE2N, UBE2O, UBE2U, UBLCP1, UBQLN2, UBQLN4, UBTF, UBXN2A, UEVLD, UFL1, UGGT2, UIMC1, UNC119, UNC45A, UNC50, UNC5C, UQCRB, URB1, USF1, USF2, USO1, USP1, USP11, USP15, USP22, USP27X, USP31, USP44, USP50, UXS1, VAMP4, VCL, VDAC1, VEPH1, VEZF1, VGLL1, VILL, VIM, VIPAS39, VNN1, VPS13A, VPS18, VPS26A, VPS29, VRK2, VSTM4, VTCN1, VWA5A, WASF3, WASHC3, WASHC5, WDR41, WDR53, WDR64, WDR72, WDR75, WDR76, WDR81, WDR89, WDR91, WDSUB1, WFS1, WNT5A, WT1, WWC3, XG, XK, XPC, XRCC4, YAE1, YAP1, YEATS4, YIPF1, YIPF4, YIPF5, YTHDC2, YWHAB, YWHAG, ZBBX, ZBED8, ZBTB20, ZBTB26, ZBTB38, ZBTB7B, ZC3H11D, ZCWPW2, ZDHHC14, ZDHHC7, ZEB2, ZFHX3, ZFP69, ZFYVE26, ZKSCAN1, ZKSCAN8, ZMIZ1, ZMYM1, ZMYM3, ZNF132, ZNF154, ZNF184, ZNF200, ZNF214, ZNF219, ZNF280C, ZNF333, ZNF335, ZNF345, ZNF385D, ZNF395, ZNF397, ZNF404, ZNF420, ZNF462, ZNF516, ZNF532, ZNF566, ZNF569, ZNF572, ZNF613, ZNF624, ZNF687, ZNF706, ZNF791, ZNF792, ZNF805, ZPBP, ZPBP2, ZSWIM2, ZUP1, ZWILCH, ZYX

Column: 12864_2016_3385_MOESM8_ESM.xlsx-Sheet1-Gene_ID
Genes (1802): AACS, AAMP, AARS1, ABCE1, ABHD16A, ABHD17B, ACADVL, ACAT1, ACE, ACIN1, ACLY, ACSBG1, ACSBG2, ACSL3, ACSL5, ACTR10, ADAD1, ADAM2, ADAM32, ADAMTSL3, ADCY2, ADD3, ADGRF5, ADH5, ADISSP, ADNP, ADTRP, AFF4, AFG1L, AFG3L2, AGBL2, AGBL3, AGBL5, AGFG1, AGPAT3, AGTPBP1, AGTRAP, AHCTF1, AHSA1, AIDA, AIF1, AIFM2, AK6, AK7, AK8, AK9, AKAP1, AKAP11, AKAP12, AKAP3, AKAP4, AKIP1, AKR1E2, AKT3, AKTIP, ALDH6A1, ALDH9A1, ALKBH7, ALMS1, AMFR, AMZ2, ANAPC16, ANAPC5, ANAPC7, ANGEL1, ANKAR, ANKLE2, ANKRD10, ANKRD28, ANKRD60, ANO1, AP2A2, AP2B1, AP2M1, AP3D1, AP3M1, AP3M2, APH1B, API5, APOD, APP, APPBP2, APPL2, ARF4, ARFGEF1, ARFRP1, ARG2, ARGLU1, ARHGAP18, ARHGAP20, ARHGAP26, ARHGEF7, ARL5B, ARL6IP1, ARMC10, ARMC12, ARMC3, ARMH4, ARRDC5, ART3, ASB9, ASH1L, ASPSCR1, ASXL2, ATAD1, ATE1, ATF1, ATF2, ATG3, ATL2, ATL3, ATP11B, ATP2A2, ATP2C1, ATP5PF, ATP6V0A1, ATP6V1A, ATP6V1C1, ATP6V1E1, ATP8B3, ATPAF2, AUP1, AVL9, AXDND1, AZIN2, B4GALT7, B9D1, BAG1, BAG6, BAP1, BAZ1A, BAZ2A, BAZ2B, BBOF1, BBS4, BBS7, BBX, BCL2L14, BCL2L2-PABPN1, BCL7C, BCLAF1, BDH1, BECN1, BEND7, BIN2, BLTP1, BLTP2, BLZF1, BMS1, BNIP2, BOLA1, BOLL, BRAF, BRAP, BRCA1, BRD2, BRD7, BRDT, BRK1, BRMS1L, BSCL2, BTAF1, BTBD10, BTBD16, BTBD2, BTF3L4, BTG3, BZW1, C11orf16, C11orf42, C11orf58, C11orf65, C12orf57, C12orf60, C16orf46, C16orf86, C17orf107, C18orf54, C19orf18, C1orf105, C1orf141, C1orf52, C1orf56, C21orf91, C2CD3, C2orf68, C2orf69, C2orf81, C3orf38, C4orf17, C5orf52, C6orf89, C8orf74, C8orf89, C9orf50, CABIN1, CABYR, CACNA1C, CAD, CAGE1, CALCOCO2, CALR3, CAMLG, CAND1, CANX, CAP1, CAPN11, CAPN2, CAPNS1, CAPRIN1, CAPRIN2, CARMIL1, CAST, CAT, CATSPERG, CATSPERT, CCAR1, CCDC127, CCDC146, CCDC150, CCDC158, CCDC159, CCDC167, CCDC171, CCDC180, CCDC196, CCDC197, CCDC38, CCDC39, CCDC60, CCDC62, CCDC63, CCDC7, CCDC81, CCDC83, CCDC88A, CCDC90B, CCL27, CCNA1, CCNB2, CCNI, CCNL1, CCNT2, CCNYL1, CCPG1, CCR4, CCSER2, CCT6B, CD164L2, CD320, CDC14A, CDC14B, CDC16, CDC20B, CDC25C, CDC27, CDC34, CDC37L1, CDIN1, CDK13, CDK17, CDK19, CDK7, CDKL3, CDKL4, CDKN3, CDRT4, CDV3, CENPL, CENPU, CEP112, CEP120, CEP126, CEP15, CEP170, CEP20, CEP295, CEP41, CEP43, CEP44, CEP63, CEP70, CEP76, CEP78, CEP85, CEP85L, CEP89, CEP95, CERS3, CERT1, CFAP141, CFAP144, CFAP161, CFAP20, CFAP276, CFAP43, CFAP53, CFAP68, CFAP69, CFAP70, CFAP95, CFAP97, CFDP1, CFL2, CHCHD5, CHCT1, CHD1, CHD4, CHKA, CHN1, CHORDC1, CHP1, CHPT1, CHTOP, CIAPIN1, CIB1, CIB3, CIMAP1D, CIMAP2, CIMIP1, CIMIP2A, CIMIP6, CIP2A, CIRBP, CISD1, CIT, CKAP5, CLASP1, CLASP2, CLEC12B, CLGN, CLIC4, CLINT1, CLIP1, CLIP4, CLK1, CLK3, CLK4, CLMN, CLP1, CLPX, CLTA, CLTC, CLXN, CLYBL, CMC2, CMSS1, CMTM2, CMYA5, CNBP, CNOT1, CNOT2, CNOT9, CNTLN, CNTRL, COA1, COA8, COBL, COG3, COG6, COG7, COIL, COL22A1, COMMD3, COP1, COPA, COPRS, COPS3, COPS5, COPS8, COPZ1, COQ10B, CORO1C, COX20, COX4I1, COX5B, COX6B1, COXFA4L3, CPAP, CPLANE1, CPSF3, CPSF6, CRABP1, CRBN, CREM, CRISP2, CRLS1, CRYZL1, CSDE1, CSE1L, CSNK1A1, CSNK1D, CSNK1G2, CSNK2A2, CSNK2B, CSPG5, CSPP1, CSRNP2, CSTF3, CTDP1, CTDSP2, CTDSPL2, CTNNA1, CTNNAL1, CTNNB1, CTNND1, CTSF, CTTN, CUTA, CUTC, CWC15, CYB5B, CYB5R2, CYLC2, CYLD, CYTH3, CZIB, DAZAP1, DBF4, DCAF1, DCAF12, DCAF13, DCAF5, DCAF6, DCAF7, DCP1A, DCTN1, DCTN2, DCTN4, DCTN6, DCUN1D4, DCUN1D5, DDB1, DDHD1, DDHD2, DDI1, DDX1, DDX17, DDX21, DDX25, DDX31, DDX39B, DDX3X, DDX4, DDX42, DDX5, DENND4C, DENND5A, DENND6A, DEPDC1, DERL2, DEUP1, DGKA, DGKE, DGKH, DHTKD1, DHX15, DHX36, DHX40, DHX9, DIO2, DIS3, DKKL1, DMRT1, DMTF1, DMXL1, DNAAF11, DNAAF2, DNAAF8, DNAH6, DNAI4, DNAI7, DNAJA4, DNAJB13, DNAJB4, DNAJB6, DNAJC10, DNAJC21, DNAJC27, DNAJC7, DNM1L, DNM2, DNMT3B, DNPEP, DONSON, DOP1A, DPM2, DPP8, DPY19L1, DPY19L2, DPY19L4, DRAP1, DRC2, DRC3, DRC9, DSTN, DTL, DTYMK, DUS2, DUSP18, DYDC2, DYNC1I2, DYNC1LI2, DYNC2H1, DYNC2LI1, DYNLT1, DYNLT2, DZIP1, EAPP, ECI2, ECPAS, ECT2L, EDC3, EED, EEF1G, EEF2, EFCAB10, EFCAB3, EFCAB6, EFCAB9, EFHB, EFR3A, EFR3B, EHF, EIF1, EIF2B4, EIF2B5, EIF3A, EIF3D, EIF3E, EIF3G, EIF3I, EIF3J, EIF3L, EIF4B, EIF4G2, EIF4G3, EIF4H, ELF2, ELOB, ELOVL2, ELP2, ELP5, EMC4, EMC8, ENAH, ENKUR, ENOPH1, ENOX1, ENTPD4, ENTR1, EPB41L2, EPB41L3, EPB41L4B, EPC1, EPS15, ERGIC2, ERICH2, ERICH6, ERLEC1, ERLIN1, ERMP1, ERO1B, ERP44, ESCO1, ESF1, EWSR1, EXOC1, EXOC2, EXOC7, EXOSC3, EYA3, F2, FAH, FAM135A, FAM13B, FAM161A, FAM170B, FAM181A, FAM187B, FAM204A, FAM216A, FAM219A, FAM221B, FAM229A, FAM229B, FAM76A, FAM76B, FAM81B, FAM91A1, FANCA, FANCD2, FANCD2OS, FANCI, FANCL, FANK1, FAR1, FATE1, FBF1, FBXL5, FBXO15, FBXO21, FBXO43, FBXW11, FDFT1, FERRY3, FGFR1OP2, FHL5, FIBP, FIP1L1, FKBP1B, FKBP5, FKBP6, FN3KRP, FNBP1L, FNDC8, FNIP1, FSIP1, FSIP2, FUBP1, FXR1, FYRD1, FZR1, GABARAP, GALC, GALK2, GALNT3, GALNTL5, GARIN1B, GARIN2, GART, GATM, GBA2, GBF1, GET3, GFM2, GFPT2, GGNBP2, GIGYF2, GIT1, GIT2, GK5, GLB1L, GLE1, GLIPR1L1, GLT1D1, GLT8D1, GLYR1, GMCL1, GMDS, GMPR2, GNAS, GNG3, GOLGA1, GOLGA4, GOLGB1, GOLIM4, GORASP2, GPALPP1, GPANK1, GPAT4, GPATCH2, GPATCH2L, GPBP1, GPCPD1, GPI, GPR161, GPR18, GRB14, GRB2, GRIP1, GRK3, GRK4, GSG1, GSK3B, GSPT1, GSTA4, GTF2B, GTF2E1, GTF2H1, GTF2H5, GTF3A, GTPBP4, GTSF1, H2BC18, H2BC5, HABP4, HACL1, HADHB, HAGH, HAGHL, HAPSTR1, HAT1, HAX1, HCFC2, HDAC1, HDDC2, HDGFL1, HDLBP, HEATR4, HECTD1, HELZ, HERC1, HERC2, HERC4, HEXIM2, HGS, HIF1AN, HIKESHI, HIPK1, HIPK4, HIRA, HMBOX1, HMGA1, HMGN3, HMOX2, HNRNPA2B1, HNRNPD, HNRNPH1, HNRNPH3, HNRNPLL, HNRNPM, HNRNPR, HNRNPU, HOMEZ, HOOK1, HOOK3, HORMAD1, HORMAD2, HPF1, HPGD, HSD17B12, HSD17B3, HSDL2, HSF2, HSF2BP, HSF5, HSP90B1, HSPA13, HSPA4L, HSPA9, HYCC2, HYPK, IARS2, ICA1, IDI1, IFT172, IFT20, IFT38, IFT52, IFT56, IFT74, IFT80, IFT88, IK, IMMT, INIP, INSL6, INTS6, INTS8, IPO5, IQCH, IQGAP2, IREB2, ISM1, IST1, ITFG1, ITGA9, ITGAE, ITGB1, IVNS1ABP, IWS1, IZUMO2, IZUMO3, IZUMO4, JAM2, JKAMP, JMJD1C, KANSL1, KASH5, KAT2B, KAT7, KATNAL1, KATNAL2, KBTBD2, KCNK4, KCTD19, KCTD20, KCTD3, KCTD9, KDM3A, KDM5B, KDM7A, KHDRBS3, KIAA0319L, KIDINS220, KIF15, KIF17, KIF24, KIF27, KIF2A, KIF2C, KIF3B, KIF5B, KIFAP3, KIFBP, KIZ, KLHDC10, KLHDC2, KLHL10, KLHL7, KMT2E, KNSTRN, KRIT1, KRR1, KRT10, KTN1, LAMP1, LAP3, LARP1B, LASP1, LCA5L, LDHC, LEF1, LEO1, LGALS4, LGALS8, LIG3, LIN54, LIN7A, LMBR1, LMBR1L, LMNTD1, LMOD3, LNP1, LNPK, LONP2, LONRF1, LRCH3, LRP2BP, LRPPRC, LRRC34, LRRC36, LRRC46, LRRC49, LRRC57, LRRC63, LRRC71, LRRC73, LRRCC1, LRRFIP2, LSG1, LSM1, LSM14A, LSM14B, LSM2, LSM5, LSM8, LTN1, LTO1, LUC7L, LUC7L3, LYLDT1, LYPD4, LYRM7, LYZL6, LZIC, LZTFL1, MACF1, MAK, MAN2A1, MAP2, MAP3K7, MAP4, MAP4K3, MAP7, MAPK6, MAPKAPK5, MARK1, MARK3, MAT2A, MATCAP2, MBD2, MBTD1, MCFD2, MCL1, MCM7, MCMBP, MCTP2, MCUB, MDC1, MED1, MED13, MED13L, MED28, MED6, MEIG1, MEPCE, MESD, MEST, METTL23, METTL6, MFF, MFSD11, MGAT4A, MGAT4D, MGME1, MICU2, MIER1, MIER3, MINDY1, MIOS, MKLN1, MLF1, MLH1, MLLT10, MLLT11, MND1, MOB1B, MOK, MORC2, MORN3, MORN5, MOV10L1, MPC2, MPHOSPH8, MPHOSPH9, MRM3, MRNIP, MROH2B, MROH9, MRPL10, MRPL18, MRPL19, MRPL28, MRPL45, MRPL51, MRPL52, MRPS10, MRPS15, MRPS18C, MRPS21, MRPS31, MS4A13, MS4A14, MSH6, MTCH2, MTCL1, MTDH, MTIF3, MTMR7, MXI1, MYCBP2, MYCBPAP, MYEF2, MYG1, MYH15, MYL6, MYNN, MYO1B, MYO5A, MYO9A, N4BP2, NAA20, NAA35, NAA38, NAE1, NAPEPLD, NARF, NARS1, NBEA, NBR1, NCAPH, NCBP1, NCOA6, NDEL1, NDFIP1, NDRG3, NDUFA12, NDUFA6, NDUFA8, NDUFAF3, NECTIN3, NEIL2, NEK1, NEK2, NEK4, NELFCD, NELFE, NF1, NFIL3, NFKB1, NGDN, NGLY1, NIPBL, NKTR, NME5, NME8, NMRK1, NOL11, NPEPPS, NR6A1, NRDC, NRG4, NRM, NSUN4, NUDT19, NUDT7, NUFIP2, NUP188, NUP210L, NUP35, NUP43, NUP50, NUP58, NUP88, NUP98, NUPR1, NUS1, NUSAP1, NVL, OARD1, OAZ1, OAZ2, OCIAD1, ODAD2, ODAD4, ODF2, ODF2L, ODF4, OGA, OGN, OIP5, ORMDL3, OS9, OSBP2, OSBPL1A, OSBPL8, OSCP1, OSER1, OXSR1, P4HA2, PABPC1L, PABPC4, PACRGL, PAF1, PAFAH1B2, PAIP1, PAIP2, PALS1, PAM, PAN3, PAQR3, PAQR5, PARL, PARP11, PARP6, PARP8, PASK, PAXBP1, PBLD, PBRM1, PCBD2, PCBP2, PCCA, PCF11, PCM1, PCMT1, PCYT1A, PDCD4, PDCD6IP, PDCL2, PDE3B, PDE4A, PDE4DIP, PDE5A, PDILT, PDPK1, PDS5B, PDZD9, PEBP4, PEDS1-UBE2V1, PEG10, PEX1, PHACTR1, PHC2, PHF1, PHF20L1, PHF3, PHF7, PHGDH, PHKB, PHKG2, PHTF1, PIAS2, PICALM, PIERCE1, PIGC, PIGF, PIGN, PIGP, PIGQ, PIH1D2, PIK3C2A, PIN1, PIP, PIWIL1, PIWIL2, PKD2L2, PKP4, PLA2G4F, PLAA, PLAAT1, PLAAT5, PLCZ1, PLK4, PLRG1, PNISR, PNKD, PNN, POLB, POLD3, POLDIP3, POLG, POLH, POLQ, POLR1C, POLR1E, POLR2B, POLR2E, POLR2H, POLR3C, POMT1, POMT2, PPIL6, PPIP5K2, PPM1B, PPM1G, PPME1, PPP1R12A, PPP1R36, PPP1R3E, PPP1R42, PPP1R8, PPP1R9A, PPP2R1B, PPP2R3C, PPP2R5A, PPP2R5C, PPP4C, PPP4R3A, PPP4R3B, PPP4R4, PPP6R3, PPTC7, PRDX1, PRDX4, PRICKLE1, PRKAA1, PRKCD, PRKD3, PRMT3, PROCA1, PROM1, PRP4K, PRPF3, PRPF38A, PRPF40A, PRPF40B, PRPSAP1, PRRC2C, PRSS54, PRSS55, PRSS58, PSAP, PSMA3, PSMA6, PSMB1, PSMB7, PSMC2, PSMC3, PSMD1, PSMD11, PSMD13, PSMD4, PSMD7, PSME3, PSME3IP1, PSME4, PSMF1, PSMG1, PSPC1, PTBP2, PTDSS1, PTPN13, PTPN2, PTPN4, PTPRK, PTTG1IP, PUM2, QKI, R3HDM2, RAB13, RAB14, RAB1A, RAB27B, RAB28, RAB2B, RAB3B, RAB3C, RAB3GAP1, RAB3GAP2, RAB3IL1, RAB5A, RAB5B, RABEP1, RABEPK, RABGAP1, RABGEF1, RAC1, RAD17, RAD21, RAE1, RAI14, RALA, RALGAPA1, RALGPS2, RALY, RAMAC, RANBP17, RANBP9, RANGAP1, RANGRF, RAP1GDS1, RASA1, RASIP1, RASSF8, RB1CC1, RBBP4, RBBP6, RBBP7, RBL2, RBM14, RBM15, RBM17, RBM23, RBM25, RBM26, RBM3, RBM39, RBM47, RBM4B, RBM5, RC3H2, RCAN3, RCHY1, RDH11, RDX, REEP6, REPS1, RESF1, RFC1, RFC5, RFK, RFTN2, RGP1, RGS22, RGS3, RHOBTB1, RIF1, RIIAD1, RIOK1, RIOK3, RLIG1, RMDN2, RMDN3, RNASEH2A, RNASEK, RNF138, RNF17, RNF19A, RNF213, RNF216, RNF32, RNF38, RNF41, RNF8, RO60, ROMO1, RPGR, RPGRIP1, RPL11, RPL22, RPL28, RPN2, RPS27A, RPS4X, RPS5, RRP1B, RRP9, RSPH1, RSPH9, RSPRY1, RSRC2, RSRP1, RTCB, RTF1, RUNDC3A, RUVBL1, RWDD4, RYK, S100PBP, SAMD4A, SAR1A, SARAF, SARNP, SAXO4, SBF2, SBNO1, SCAMP1, SCAPER, SCFD1, SCYL2, SEC23B, SEC23IP, SEC24C, SEC24D, SEC62, SECISBP2, SEL1L2, SENP2, SENP6, SERBP1, SERINC5, SESN1, SETD3, SETD4, SETX, SF1, SF3B1, SF3B3, SGK1, SH3D19, SH3GL3, SH3RF2, SH3TC2, SHC4, SHCBP1L, SHOC2, SIL1, SIMC1, SIRAL1, SKA2, SKA3, SKIC3, SLC20A1, SLC22A14, SLC22A16, SLC25A3, SLC25A31, SLC25A33, SLC25A37, SLC25A39, SLC25A4, SLC25A46, SLC26A8, SLC35A5, SLC35F5, SLC36A3, SLC38A9, SLC39A3, SLC44A5, SLC6A16, SLC71A1, SLC9B1, SLC9C1, SLC9C2, SLCO6A1, SLF2, SLK, SLMAP, SLTM, SLX4, SMAGP, SMAP1, SMARCA2, SMARCC1, SMARCE1, SMC1B, SMC4, SMC5, SMC6, SMCHD1, SMG1, SMOC2, SMPD2, SMU1, SNAPC3, SNAPIN, SNF8, SNRK, SNRPA1, SNRPB, SNRPF, SNUPN, SNX1, SNX13, SNX14, SNX25, SOBP, SOCS7, SON, SORBS3, SORT1, SP1, SPA17, SPACA9, SPAG17, SPAG4, SPAG8, SPAG9, SPART, SPAST, SPATA16, SPATA18, SPATA19, SPATA20, SPATA22, SPATA24, SPATA3, SPATA4, SPATA45, SPATA46, SPATA6, SPATA6L, SPATA7, SPC24, SPCS2, SPDYA, SPEM1, SPEM2, SPEN, SPINK2, SPIRE1, SPMAP2, SPMIP10, SPMIP11, SPMIP4, SPMIP7, SPMIP8, SPMIP9, SPRTN, SPTAN1, SPTBN1, SRA1, SREK1, SRP72, SRP9, SRPK2, SRR, SRRM1, SRRT, SRSF1, SRSF11, SRSF3, SRSF7, SS18, SSB, SSMEM1, SSR3, SSX2IP, ST3GAL3, ST7L, STAG3, STIP1, STK17A, STK31, STK33, STPG1, STPG4, STRAP, STRN3, STRN4, STUB1, STX12, STXBP4, SUCO, SUDS3, SUGP2, SUGT1, SUN3, SUPT20H, SUSD3, SUV39H2, SUZ12, SWI5, SYCE1, SYCE1L, SYCE2, SYCE3, SYCP2, SYK, SYNE2, SYNGR4, SYNRG, TACC1, TADA2A, TAF1B, TAF2, TAF6L, TANK, TARS3, TASOR, TASOR2, TATDN1, TAX1BP1, TBC1D1, TBC1D15, TBC1D20, TBC1D21, TBC1D23, TBC1D31, TBC1D32, TBC1D5, TBCCD1, TBCEL, TBL1XR1, TBL2, TC2N, TCAIM, TCFL5, TCP1, TCP11, TCTN1, TCTN2, TCTN3, TDP2, TDRD5, TDRD6, TDRD7, TDRKH, TEKT1, TEKT3, TEKT5, TENT4B, TERB1, TERF2, TESMIN, TEX2, TEX26, TEX35, TEX36, TEX38, TEX9, THAP1, THAP12, THAP6, THNSL1, THOC1, THRAP3, TIA1, TIAL1, TIGD7, TIMD4, TIMM21, TIMP3, TINF2, TJP1, TKFC, TLK1, TLK2, TM9SF2, TM9SF3, TMA16, TMBIM6, TMC7, TMCO2, TMCO5A, TMEM144, TMEM183A, TMEM190, TMEM202, TMEM59, TMEM9, TMEM9B, TMIGD3, TMOD1, TMTC2, TMX1, TMX2, TNKS, TNKS2, TNP2, TNPO1, TOE1, TOM1L1, TOMM20L, TOP2A, TOP2B, TOP6BL, TOPBP1, TOR1AIP1, TOX4, TP53BP1, TP53INP1, TP53TG5, TPH2, TPP2, TPPP2, TPR, TRA2B, TRAFD1, TRAM1, TRAPPC11, TRAPPC12, TRAPPC13, TRAPPC14, TRAPPC3, TRAPPC4, TRAPPC6B, TRAPPC8, TRIM11, TRIM24, TRIM28, TRIM33, TRIM37, TRIM69, TRIP12, TRMT1L, TSACC, TSBP1, TSG101, TSGA10, TSKS, TSLIG1, TSLIG2, TSLIG3A, TSNAXIP1, TSPAN17, TSPAN3, TSPAN31, TSPAN5, TSPEAR, TSR3, TSSK3, TSSK4, TTBK2, TTC1, TTC12, TTC23, TTC23L, TTC29, TTC39B, TTLL10, TTLL5, TTLL6, TTLL7, TUT7, TXN2, TXNDC17, TXNIP, TXNL1, TXNL4A, TXNRD3, TYMS, U2SURP, UAP1, UBA2, UBA6, UBAP2, UBAP2L, UBE2B, UBE2J1, UBE2J2, UBE2Q2, UBE2T, UBE2U, UBE3A, UBE3C, UBE4A, UBFD1, UBN1, UBQLN1, UBR3, UBR5, UBXN11, UBXN6, UBXN8, UCHL5, UFD1, UIMC1, ULK2, ULK4, UNC13D, UNC50, UQCC1, UQCRC2, URB2, UROS, USP12, USP15, USP2, USP25, USP34, USP37, USP4, USP40, USP47, USP49, UTP20, UTP6, VAMP4, VAPA, VCP, VCPKMT, VIPAS39, VPS13A, VPS13D, VPS33B, VPS35L, VPS8, VRK1, VRK2, VRK3, VSIG1, VWA3B, WAC, WAPL, WASHC3, WBP11, WBP2, WBP2NL, WDFY2, WDHD1, WDR11, WDR12, WDR19, WDR26, WDR31, WDR33, WDR35, WDR37, WDR41, WDR62, WDR70, WDR87, WDR88, WDSUB1, WFDC1, WNK1, WSCD1, XPO1, XPO5, XPOT, XRN1, XRN2, YBEY, YBX2, YIF1A, YIPF4, YIPF5, YLPM1, YME1L1, YOD1, YTHDC1, YTHDC2, ZBBX, ZBTB11, ZBTB44, ZC3H11D, ZC3H15, ZDHHC13, ZDHHC20, ZDHHC3, ZDHHC4, ZFAND4, ZFAND5, ZFP69, ZFPL1, ZFR, ZFTRAF1, ZMYM1, ZMYM6, ZMYND11, ZMYND12, ZNF18, ZNF207, ZNF276, ZNF280C, ZNF613, ZNF638, ZNF652, ZNF654, ZNF672, ZNF706, ZNFX1, ZPBP, ZPBP2, ZRANB1, ZSWIM2, ZSWIM7, ZZZ3
